Paper: PMC7933708 (part 2 of 5)
Gene lists read by software from the paper's tables and supplementary files (Rummagene). Names were converted to human gene symbols, whatever the organism studied; row order is not kept.

Column: mmc2.xlsx-Db-target
Caption: in Figure S3. The original data of the 15 ceRNA networks are shown in **Data S1**  Data S1. Original data of the 15 ceRNA networks
Genes (1074): PTPN13, HMOX1, ADIPOR2, TSPYL1, PPM1D, EGFR, DIABLO, DHX40, BNIP3, EIF4E, NRAS, ETS2, FOS, FAS, H4C1, SLC35A1, ACADM, ZFP36L1, TRIB3, ARPC5L, MRE11, ZNF763, ADAMTS9, CCR1, RERE, CDK8, TGFB2, CDK10, CARHSP1, EGR3, MTRR, PEA15, CDC6, EIF4A2, ABCC3, CDKN2A, PLAT, BARD1, CCNA2, RAVER2, DPY19L1, MYOC, DHX57, TP53, DOCK5, TCEAL1, CASP8, KRT5, ABCB9, FAR1, VSNL1, KCNMA1, FGA, WNK1, FBXW11, CPNE6, RAB6A, ACTR1A, MDH2, DUSP12, PAPOLA, ISCU, HACE1, RAB2A, RAB5C, BTRC, BCL2, NT5DC1, LUZP1, CEP63, DMTF1, DDOST, H3-3B, SLC11A2, ITGB8, CLIC1, LDAH, SLC4A7, MCL1, MDGA1, HYAL3, PPP3R1, AXIN2, WDR6, ECHDC1, SPI1, TMEM59, SYCP1, TACSTD2, SH3BP4, NFKB1, PWWP2A, MYC, ATP10D, BIRC3, ADPGK, MIB1, SMAD1, SNX15, MAP1A, MAP3K10, MAP3K2, PPAT, CDC42, TLR2, TMCO1, CLINT1, SERPINB5, MYT1, PLEKHA8, RTL1, COL5A3, RBL2, EZH2, UBAP1, CALCOCO2, PKD2, FGF7, ARHGEF3, TUSC2, ATG3, MYB, MLLT1, SEMA4D, TLR4, CYLD, B3GALT4, GRPEL2, PEX11B, RAB27B, PRPF38A, MTX3, CDK4, VCAM1, JARID2, ARID3A, RAC1, TSHZ3, RHOB, MSN, HSPA1B, EIF4EBP1, PLK2, TPI1, ATRX, ITGA11, CSHL1, SOX5, G3BP1, BMPR2, DNMT1, HSDL2, VPS45, PTRH1, CASC3, ZEB1, RARG, SOCS2, CASP9, PNN, C20orf204, DNAJB4, SOX2, HOXC8, SOCS3, CTBP1, PXDN, AP2M1, KLF10, PDCD4, NR3C1, TNFAIP3, NCOR2, MKNK2, PTGS2, TNFSF9, NIPAL2, SFPQ, CGN, STAT5A, RRP8, RAB9B, ARL5B, MTDH, SPRYD4, CUL4B, KCNN4, ABCG2, BMF, NFIA, CYP1A1, PBRM1, TNFSF11, TNPO1, E2F2, PLAGL2, TNC, MATR3, F2, ODC1, MAOA, MAGEA2, KIT, ARPC5, EIF3J, ADAM12, ATP11C, IPO4, FZD7, PHF20, ODR4, CDCA7, API5, GGCT, TENM2, TMEM184B, PPARA, SEC11C, CIAO2A, IL11, CDKN1B, RFX1, NARS1, EMP1, ATAD3B, JUN, MYCN, SPRY2, PPARG, KAT2B, HSP90B1, IFRD2, RAB34, CORO2B, PIK3R1, AHR, FNDC3B, TSPAN3, PSMD2, SKAP2, SP3, NT5C3A, HDAC4, BMI1, AKAP9, RET, SERBP1, TDG, ONECUT2, HOXA10, TUBB3, LAT2, TWF1, KLF5, FAF1, STX7, ABCE1, IL6R, PCDHB10, CHORDC1, MMS22L, MAP7D1, AFF1, GEMIN4, SPTLC1, IL32, GPAM, MTLN, SOD1, HRH1, MYO6, POM121, COL4A1, CSNK1D, CDC25C, MET, RBM19, AP2A1, SMO, REST, NOTCH2, NXN, FGB, BDNF, PODXL, PABPC1, ABCC1, TET1, HOXB7, AMMECR1, BMP7, INPP5D, HTR1B, STAM2, E2F3, MRM1, IL6, PEDS1, RCN2, LTN1, PPP3CA, MRPS33, COL3A1, ERBB2, DDX3X, AGO4, CCL5, PRRC2A, SPPL3, PYM1, ITGB1, COL4A2, MUC17, FBXO31, POLE3, SCAMP1, YAP1, MSH6, PNPLA6, SEL1L, NF1, UBE2S, SMAD5, MAP3K8, STMN1, HBEGF, PDE12, CCNF, RAB30, ARL15, POU2F2, EHD2, ADCY6, PGRMC1, POLR2C, PSAT1, YES1, SKI, ATAT1, SUFU, CXCR4, CXCL8, NPR3, SLC35F6, PLAG1, FMOD, POLD2, FADS2, PDLIM5, NUP93, PPIF, GSK3B, RAD52, NKIRAS2, MAP2K1, PDE2A, DLC1, GAK, RGS3, GALNT1, PICALM, DCTPP1, TRMT1, PDCD6IP, RPP38, GADD45A, TGFB1, HOXC13, DNMT3A, DPP7, SLC38A2, NXT2, RHOT1, AKAP8, EGR2, TGFBR1, BCL2L11, DUSP1, SMARCB1, TIA1, PMS1, RACGAP1, JMY, PIAS1, GALNT7, IFIT5, IGF1R, SEC24A, RASA1, CREBL2, ERBB3, ASXL2, ATXN1, ANAPC16, CDC7, ARF4, MLLT11, ICAM1, FN1, HOXA5, ZNF302, CA12, MBNL2, SLC20A1, NFAT5, RDH10, CHPF2, TFRC, SLC7A1, SERINC3, PTPN12, CFH, AKAP12, ID2, CNN3, CCNA1, RAD51C, TNFRSF6B, DIO3, IRS1, GRN, AKT1, MECP2, RABGAP1, PHKB, SLC35B3, ST14, HLA-G, ARHGAP29, PAK1, HSDL1, TPM3, SLC35A4, RFT1, PLK1, TCF4, GLUL, PNP, CDH1, DHFR, KLK6, NAMPT, KDM1A, SLC15A1, IER3, NCAPG, APC, DLL1, CLOCK, ELMOD2, SPARC, TMOD3, EIF4A1, CDCP1, GDAP1, CFL2, FGG, HTR2C, DICER1, PPP1R7, MITF, STRN, SERPINE1, FEN1, ESR1, MEIS1, PRKG1, PELI1, FURIN, RRM1, MMP15, ATP6V1C1, CDK1, WT1, SNAP29, ABCA1, NLK, PIGR, MLH1, ROBO2, PCDH8, MSH2, GTF2H1, LIN28B, HSPA1A, DIPK1A, IL10, PHLDB2, HNRNPK, ITGA2, TRIP13, MAGEA3, KIDINS220, TIMP3, CD46, DZIP1, ROCK1, VMA22, VTI1B, TM6SF1, IFNGR1, ABCA8, RNF144A, COIL, ERLIN2, RAB21, POM121C, MYCBP, SLC25A32, KIF2A, ZNF652, TOB2, SLC1A4, IL1R1, DAXX, PLEC, ZNF236, NF2, WDR44, CDC14A, CCND2, RUNX2, PTEN, ETV6, ARNT, TGFBR2, TPM2, MRPS27, SNAP23, VPS39, GOLGA5, ATP2A2, PRRG4, PDHA2, SRSF10, MMP2, KLF4, ITGA5, S100A9, RECK, TOM1, TGFB3, NCOA3, ACVR1C, RELN, TFG, CASP7, TSPYL2, ALCAM, HNF4A, PKN2, CEP72, PRDM1, PLOD3, COL1A1, PHB1, SRSF2, KMT2A, RCOR1, KIF20B, STRADB, CD164, GRM7, ARFIP1, TIAM1, BACE1, RPL29, CXCL12, BIRC2, NOVA1, GTPBP3, RRP1B, PPL, DKK1, SIRT1, SERP1, EBP, BRPF3, IGF2R, RING1, S100B, SRPRB, THEM4, HMGA1, SLC16A10, MCM10, XBP1, CDKN1A, FUS, CADM1, SNAI2, FOSB, AGTR1, MAP3K12, CCDC197, PROX1, ARID2, RUNX1, SOX4, UBE2F, RGS2, TMED10, MYRF, EZR, MAN1A1, ZNF559, RRM2, SACM1L, ARID4B, RHOG, CDH2, CCND1, ATP6V1F, ATG9A, IDH1, PPP5C, ARFIP2, PKMYT1, ICOS, ITPR1, KRT7, BRD3, COL1A2, CIAO1, NPC1, IL24, RAB1B, CASP3, WIPF1, TUG1, ATF6, CTNNB1, FZD3, MGME1, FOXO1, EP300, ITGB3, UBE2I, TYMS, DEMA1, CPEB2, BCL2L2, MTAP, TMEM43, SLC45A3, MPDU1, SLC38A1, SYPL1, MED1, DENND6A, NR2E1, CEBPB, CAMTA1, TAF9B, FBN2, CUX1, DMD, CPSF1, NUMB, TRIM71, SQSTM1, SYNE2, SMAD4, CHUK, RB1, HIPK3, GTF2I, PSMG1, NUDT19, FOXO3, AGO3, STAT3, CTLA4, GPR137B, AARSD1, GFPT1, EFNA1, IGF2BP1, FBN1, OMA1, MDM4, BAK1, BMPR1B, SIX1, NCOA2, DNAJB11, CORO1A, WNT3A, UHRF2, BBC3, SMC1A, TMEM87A, UBE2J1, CSRNP3, EID1, LRP1, SNCA, HERC6, PRMT5, TXNDC12, RHOA, B3GALNT1, COL15A1, FRG1, GRIA1, SLC4A10, KLC1, G3BP2, ARHGDIA, PLCXD2, CTNNBIP1, ABCF2, NAPG, CRIM1, LOXL2, CDC25A, PRIMPOL, TRABD, MEF2D, XPA, MTNAP1, BTG2, AURKB, CKAP4, MMS19, FLI1, CD44, BACH1, NEDD4, MARS2, SOD2, MAGEA12, DLG5, DIPK2A, ANKRD46, WFS1, TIRAP, GPD1L, CCNJ, EYA4, PAFAH1B2, ATP6V0A1, MMP24, CPEB3, HNRNPDL, CCN2, CLASP2, IFRD1, SLC16A3, SMARCD2, EIF6, GNA13, ULK3, SCAMP3, FZD1, NPNT, PEX13, ELAVL4, PIM1, HIF1A, PDGFRB, LMNB2, PARP8, GLI1, ERCC8, MIS12, UBE2V1, RASGRP1, THRB, RAN, HRAS, BCL2L1, PDGFB, POLD1, ARL2, RPIA, ZMPSTE24, QSOX2, SELE, NID1, FARP1, LYPLA2, WDR82, MAPK1, JUNB, PTP4A3, PISD, PDGFRA, IL1RN, CNPY4, RPS7, GLCCI1, E2F6, ERC1, IBSP, CDK5RAP3, HPF1, POU4F2, GALT, UBQLN1, NUCLEOLIN, CXCL2, SEC62, ANAPC1, STAT1, CLU, MMP13, GRIA2, ELK1, CACNA2D1, ANKFY1, LAMB3, TJP1, CRKL, IMPDH1, RAB40B, DDIT4, HMGA2, DFFA, NAA25, PIK3R4, BCL6, CCL4, RIDA, GATA4, TSPAN8, PDCD6, TOPORS, ATM, FOXP1, MEF2C, ZBTB18, MUC1, CDKN1C, LRRC8C, ISYNA1, CNOT9, HNRNPM, BCL7A, PIK3R2, SMAD2, POU5F1, TGFBR3, C1orf56, WNT1, SSR1, EED, ZFPM2, DERL1, TRIM63, CRK, SNAI1, ERCC3, FGFR3, AURKA, CCND3, SPRY1, EDEM1, GPX7, ACVR1, PLXND1, TMED3, IL1B, MAP3K9, SESN1, CD40, STK3, CBX7, MYO10, MAGEA6, DACT3, IRS2, CHIC2, CXCL3, E2F5, TERT, EFNA3, KRAS, SLC25A40, PPM1A, SEH1L, RAF1, BIRC6, PTPRO, PHC2, BNIP2, FSCN1, LIN28A, AP1S1, CES1, FXR2, MMP16, RAB22A, DNAJB1, ERMP1, HOXA11, JAK1, EHD1, EDNRA, DCBLD2, MBNL1, DCAF7, CDC34, CASP6, ENOSF1, SPCS3, CPEB4, KIZ, SRGAP1, RBM8A, LCLAT1, RP2, ALG3, PDGFA, TBCA, TNFRSF10A, MRPS24, AGO1, CYP51A1, UHRF1, WEE1, RASD1, ZEB2, EDEM3, ACVR1B, TICAM1, CCKBR, CDC14B, IKBKE, EDN1, COMMD9, NOTCH1, ABL1, CREB1, CBX5, DSG2, PTPA, PLAUR, ZBTB10, CCL1, PRPF40A, RCAN1, BECN1, LPL, HES1, HOXA9, THBS1, ETS1, ELAVL1, IGF2, JUND, SIAH1, DNAJC27, OSGEPL1, TMT1A, GPR160, MAPK9, MAPK14, CDIPT, MSI2, SAMD10, NIT1, ZIC3, ACVR2A, TP63, ZNRD2, INPPL1, MAFG, MYORG, ITCH, GPD2, TCL1A, MAFB, RTN4, KPNA3, DND1, DDX5, HOXA1, HTR3E, GEMIN7, UGDH, NCAPG2, GRIN2A, CDKN3, CPAP, NIPBL, CUL3, FNDC3A, HSD17B12, PPP2R2A, IKBKB, GZF1, POLE4, HDHD2, MAT2A, SP1, LAMC1, MEOX2, CDK2AP1, GOLPH3L, GNAI2, ZNFX1, NTRK3, IL1A, DNMT3B, RRP36, USF2, SRSF1, SIGMAR1, NOTCH4, PERP, TSC22D3, ATP2B1, TMEM41B, YY1, CCNE1, NCAM1, FADD, HECTD1, GATA6, SP7, NUFIP2, DET1, SMCHD1, SP4, C1D, IRF4, BGLAP, KBTBD2, IRAK2, E2F1, CDX2, PRIM1, TP53INP1, PANX1, PFN2, KLF13, HMGB1, ING4, TAB2, MOSPD2, UGP2, CHD1, ZAP70, CHEK1, UAP1, DPYSL3, FGF2, BRCA1, SOCS1, CEBPA, KREMEN2, JAG1, CHAF1A, FABP4, CCNE2, SGK3, GOLGB1, CBFB, DNAJC19, RNASEL, EPHA2, CARD8, DTL, VDR, CDK6, RBM4, PTPRN2, LRP4, CNOT4, VEGFA, MAP3K7, ACTG1, PCBP1

Column: mmc2.xlsx-Df-target
Caption: in Figure S3. The original data of the 15 ceRNA networks are shown in **Data S1**  Data S1. Original data of the 15 ceRNA networks
Genes (1044): NIPBL, NR4A2, TNFSF9, CDC25C, RRM2, NIT1, NOTCH1, NACC1, REST, PPP2R2A, SLC38A5, BASP1, ITGA11, CD44, HMGN1, H3-3B, ADSS2, PYM1, NR2E1, CPAP, CUX1, COL4A1, EFNA3, ERBB2, SOX9, RBM4, KIZ, MBNL1, BCL6, ARL5B, ABCC3, TGFBI, ROCK2, RASGRP1, KLF10, NUFIP2, DMTF1, GTF2I, C1D, API5, MET, CIAO1, GLUL, AARSD1, CDK10, PDE2A, CYP51A1, MID1IP1, CPT1A, FBN2, HOXA3, NOTCH2, DNAJB4, CDKN1C, TNC, BGLAP, STMN1, CUL3, ID3, ALG3, AGTR1, AKAP1, PSAT1, HDHD2, MSN, CDK4, ARHGAP32, EGR2, HMGA2, CCNF, NFKB1, KIF22, NUP93, PROX1, MITF, CCN2, TAB2, MRM1, SKI, SELE, FGFR3, IFRD1, PTPRN2, RPIA, FOXP3, CCN1, GTF2H1, DFFA, TP53INP1, RPS7, WDR82, LAMC1, RUNX1, RNASEL, DUSP12, RIDA, PDE12, HTR3E, PGC, HIPK3, GLI1, NFIA, PDGFB, ARF4, CALCOCO2, BAP1, ABCF2, PTPA, BIRC3, PRMT5, IL1RN, SPARC, CEBPG, RPL29, DNMT3A, IFRD2, PTX3, CDKN1B, GNAI2, CARD19, HTR2C, CD46, ADPGK, CHEK1, CXCR4, HOXA10, DLL1, CIAO2A, EIF4A2, MPZL1, UBE4A, FOXO1, CADM1, TNFAIP2, RAB30, PKN2, PIAS1, PTGFRN, ARL15, WNT5A, IKBKB, MTX3, CHRNB1, CDKN1A, MAGEA12, NFAT5, PRPF40A, BMP7, PRKAR2A, WDR6, HMOX1, NTRK3, SLC16A10, SOD1, PTK2, USO1, DPH1, ABCA8, MTA2, TOB2, NAA40, AHR, PTPRJ, NOTCH4, POLE4, E2F6, COL3A1, SP1, ALMS1, DLC1, COL1A2, RHOT1, SLC35A4, SMO, MDH2, MMP24, PDGFRB, MMP23B, DCBLD2, LY6K, HOXA1, PANX1, RAB5C, NEK4, CDC25A, MAPK1, GGCT, ENTPD3, HNF4A, UCP2, ZNF622, G3BP2, IPO4, TOMM34, CASP7, TRAF6, PHC2, CHD9, SDCBP, MEOX2, FGA, NCAPG, TSPAN3, MMP2, EP300, VMA22, SOCS1, MECP2, PGRMC1, POU4F2, MMS19, MYO10, CNN3, TXN2, RHOG, CDKAL1, MAGEA6, KREMEN2, SELENOI, GDE1, PDCD6IP, KIF20B, E2F1, HARS2, NPAT, IBSP, BBC3, MATR3, UBAP1, HOXD8, CHUK, RHOA, SPPL3, RBM8A, GALT, TNRC6A, IL1A, IKBIP, CLASP2, SNX15, PTAR1, RABGAP1, FGB, SMAD1, NAMPT, CCDC197, MKNK2, PPIF, SYNE2, PTGS2, PPARA, ANAPC1, WNT3A, MLLT11, FGFR1, IL11, TDG, CXCL8, CBX1, RAF1, ZBTB10, FBXW7, THBS1, IER3, KLF4, TSHZ3, DUSP23, RAB9B, BMPR2, ATP6V1F, POM121C, SLC12A2, EDN1, CACNA2D1, BACH1, PPL, PEX13, FMOD, PDLIM5, DERL1, SRPRB, GOLGB1, IGF1R, MRPS24, SOX2, TET1, MTLN, LRP1, SERPINB5, BAMBI, PICALM, CEBPB, SOCS4, EIF4EBP1, MAP3K1, WEE1, BET1, MMP15, MLLT1, SLC25A32, IL32, ITGB8, CLU, ATF6, TPI1, SAMD10, CCND1, PTPN13, DNAJB1, LIF, GPD2, PPARG, LMNB2, VSNL1, NAPG, NAA15, CXCL12, FUS, CCNE2, CXCL2, BTRC, EGFR, CTNNB1, MEF2D, ODR4, PTEN, ATP2B1, ELAVL1, TNFSF11, CAMTA1, MYOC, CUL5, GAK, NT5DC1, PCBP1, NT5C3A, ITGA9, PELI1, CCNL1, DNMT1, UTP15, DIABLO, WT1, SNAI1, PISD, TMOD3, CDK1, CCNA2, HSDL2, EIF4E, LYPLA2, ESR2, LIN28A, RRP36, MYC, SPCS3, PFN2, MAP2K1, RHOC, CAPRIN1, E2F3, STX7, WDR44, DHX57, SLC45A3, MYB, ANAPC16, ATM, SPI1, RCN2, YY1AP1, HNRNPDL, SPDEF, ATP6V1C1, PIK3R4, MRPS27, CASC3, SERBP1, PRKG1, SMAD5, EPHA2, ARL10, RTL1, CCND2, NRAS, CSHL1, HNRNPD, ETV6, HMGA1, PAK1, YY1, SERPINE1, HSPA1B, IFNGR1, TRAM1, MYT1, FZD3, KRT85, ADAMTS1, PDE3A, PLXND1, TRABD, ADAM12, NCOA3, LPL, EIF4A1, CA12, MEIS2, ZEB1, UBE2J1, GFM1, LDAH, GALNT7, BCL2L2, CSF1, RRM1, IGF2BP1, CEP72, CRK, BRCA2, ID2, ANXA1, SPRED1, ETS1, TAFA1, LIN28B, HOMER2, DENND6A, NEDD4, TGIF2, EIF3J, DUSP1, POLD2, PMS1, MYCN, TIMP3, ABHD10, FZD7, CBX5, AKT1, IGF2, PPP1R7, NLK, UBE2V1, POLR2C, ACADM, DHFR, UHRF2, PHF20, RAB27B, USP1, AP1S1, FOXO3, KPNA3, RBM19, MMP16, BDNF, BCL2L11, CREB1, AURKB, PLCXD2, MYCBP, EHD1, DOCK4, UBE2I, ITCH, BRPF3, ACVR1B, KCNMA1, ANKRD46, PAFAH1B2, CARD8, MSH2, EZR, KIF2A, ERMP1, RFT1, ANLN, PLAGL2, STAT3, CTLA4, JMY, SEH1L, SLC16A3, NT5E, TSPAN8, RAB2A, PRIM1, AKAP9, POLD1, ZNF384, RAB40B, TMED2, VEZF1, CHAF1A, GRIN2A, MMP13, HLA-G, SIRT1, SERP1, MXI1, KHSRP, WNT1, RAC1, SLC7A5, CLIC1, ELMOD2, CDCA4, YIF1B, IL1B, RTN4, DDX5, DIPK2A, CDX2, CSRNP3, SRGAP1, NPC1, BCL7A, MAGEA3, RPP38, CNOT9, EDEM3, POM121, MYO1E, SUFU, TBCA, ROCK1, HOXC13, VAMP3, PDGFRA, TRIM71, MED6, MED16, MUC17, PHKB, BCL2, ABCG2, ROBO2, TP53I11, TUG1, S100A9, CDK5RAP1, FAR1, ARIH2, HNRNPM, PPP3R1, UMPS, AXIN2, SIAH1, RRP1B, GATA6, PEA15, MTRR, GPR137B, GDAP1, TMEM87A, CYLD, UBE2Q1, JARID2, MGME1, CDC34, MAFB, ECHDC1, DICER1, DCX, CHIC2, YAP1, ALCAM, ATAD3B, PDHA2, DLG5, HARS1, ZNF175, AMIGO2, SP7, BNIP3, CPEB4, BACE1, RET, DSG2, SLC20A1, PLK2, CCL4, NKIRAS2, TLE4, NAA25, PKMYT1, AP2A1, GADD45A, MSH6, MSI2, MRE11, TFG, GRPEL2, RFX1, CES1, MPRIP, RXRB, AGO1, GATA4, G3BP1, CCL5, TGFB1, TGFBR1, PBRM1, MCL1, SLC7A6, EGR1, ZNF302, RASD1, UVRAG, PPP2R5C, SNAP29, UHRF1, SERTAD2, TRIP13, LAMTOR3, FBN1, CORO1A, SPTLC1, BAK1, ATG3, SOCS3, SOX5, SLC11A2, CASP8, SESN1, MEF2C, ARPC5, SYPL1, ATP11C, ESR1, SEC11C, TAF4B, ULK3, NR3C1, RB1, SLC7A1, ING4, FRG1, CASP9, FABP4, RAI14, FMNL2, MTNAP1, SLC25A22, FOXP1, MAP3K12, RAD51, PHB1, TP53, CUL4B, ONECUT2, KBTBD2, HRH1, TMCO1, SRPRA, CBFB, RAB28, RAB6A, CFH, AGR2, ABCB9, CUL2, PARP8, SOD2, MMS22L, ZFP36L1, GNL3L, APC, NCOR2, ELAVL4, MIB1, TJP1, BMF, XPA, AGO3, NOB1, ARHGEF3, HOXA5, HSP90B1, MTDH, HBEGF, DAXX, PDCD6, ATXN1, NID1, CDH2, SMAD2, M6PR, HNRNPK, TSC22D3, WIPF1, IRS1, H4C1, CHD1, COL1A1, CDIPT, RHEB, NEFM, HOXD10, KRT7, FOS, MEIS1, RAB34, MAD2L1, PIPOX, CASP6, MAFG, ODC1, SFPQ, ZMPSTE24, DPY19L1, TRIM32, GZF1, ATP10D, MAT2A, SRSF2, USF2, KAT2B, PRIMPOL, VEGFA, HACE1, PEX11B, MAN1A1, ATP2A2, SP4, RRP8, FN1, SLC38A2, SEMA4D, KIT, QSOX2, MYLIP, RGS2, DAB2IP, PRKCI, NPTX1, TP63, P2RX7, RING1, YES1, UBQLN1, FGFRL1, IL10, CDH1, COL4A2, PODXL, COIL, PPP3CA, TIA1, KIF23, TXNRD1, ABCC4, SH3BP4, VAMP2, MIS12, RACGAP1, RARS1, MYO6, CD40LG, KRAS, TOPORS, DDIT4, PRDM1, ABCA1, CARHSP1, PPM1A, RGS3, BRCA1, SLC35A1, DNMT3B, RPS6KA5, PRAF2, TCF4, CCNE1, CNOT4, TACSTD2, LOXL2, CLOCK, TCEAL1, IL6R, CXCL3, KIDINS220, DND1, PIM1, AMMECR1, LRRC8C, JAK2, ADCY6, LRP4, POU2F2, PA2G4, ITGA5, CDK8, KRT80, CHPF2, MAOA, PNP, EIF2S1, KDM1A, PTCD3, TMEM41B, CPEB2, ABCE1, FGG, SMAD4, MTAP, CBX7, BRD3, RUNX3, IFI27, TOM1, GPD1, UBE2S, LCLAT1, TAC1, PTP4A3, ERLIN2, PPM1D, GPAM, UGDH, TIRAP, FEN1, SIGMAR1, KLF13, RHOB, ICAM1, CCND3, TRMT1, TFRC, FLI1, NUCLEOLIN, BTG2, UBE2F, BECN1, SMARCD2, HMGB1, NCAPG2, SNCA, TGFBR2, CDC7, ZAP70, E2F2, SETD4, PDK1, PKD2, EDNRA, TIAM1, SLC25A1, JUNB, IRAK1, PLAG1, CCNT2, CLDN1, CTBP1, CASR, TWF2, ATAT1, HDAC4, FXR2, BIRC6, ARNT, CPSF1, SMCHD1, CLINT1, PRPF38A, RAB21, GOLPH3L, HRAS, MCM10, GEMIN7, HIVEP2, PNN, WASF3, APAF1, CRKL, RAN, C5orf15, PLAUR, CHORDC1, SLC30A1, KRT5, TICAM1, TWF1, FGF2, TUSC2, MOSPD2, OTULINL, PWWP2A, ARL2, WNK1, ACVR1C, SLC15A1, PDCD4, ATRX, TRIB3, GLCCI1, MRPL20, SLC7A11, CPNE8, B3GALNT1, DNAJC27, ISCU, CAPZA1, LAMTOR2, ISYNA1, PRKD2, HIF1A, TXNDC12, TCF12, ARFIP1, GRIA2, STAT1, AURKA, NUDT19, ARHGDIA, IGFBP3, ACVR1, SLC4A7, STRN, KLF5, DZIP1, GPD1L, TAF9B, FGF7, EID1, ICOS, COMMD9, TP53BP2, TYMS, CDC42, GPR160, RUNX2, KLC1, DAP, CDC6, LDOC1, C20orf204, NXT2, RAVER2, RAD51C, CASP3, MAP3K10, BARD1, ZFPM2, EZH2, PLK1, MDM4, MARS2, PPAT, SPOUT1, THEM4, IKBKE, TCL1A, MSH3, SOX4, ASXL2, IRS2, RASA1, UGT8, KCNN4, ERCC3, FADS2, F2, E2F5, SPRYD4, OMA1, RBL1, ATF6B, IDH1, TMC7, CBLN2, NOVA1, IRF4, MAPRE2, PSMD2, EIF6, DET1, CDCA7, PDGFA, BMI1, PTPN12, GTPBP3, CCNJ, HOXA9, ZEB2, MAPK9, HSD17B12, COL15A1, PLEKHA8, RAD23B, ST14, SLC38A1, ERBB4, ARID3A, MAP3K7, ZNFX1, RERE, MPDU1, ZNF652, FOSB, ANPEP, CD164, PLEC, EYA4, DLX5, EBP, MRPS33, IL1R1, PERP, TNFRSF6B, SLC4A10, GRIA1, MED1, SMC1A, AKAP12, AKAP8, IMPDH1, ARPC5L, HOXA11, SNX1, TLR2, CD40, DCTPP1, RAB23, SCAMP3, GALNT1, DTL, KLK10, CDK6, RAD52, CRIM1, ADORA2B, ELK1, PRRC2A, VCAM1, SCAMP1, RBL2, WDFY1, BNIP2, JAK1, CKAP4, DNAJC19

Column: mmc2.xlsx-DNMT-target
Caption: in Figure S3. The original data of the 15 ceRNA networks are shown in **Data S1**  Data S1. Original data of the 15 ceRNA networks
Genes (1106): PARP8, HSF2, SRGAP1, SLC25A24, ENTPD3, SYCP1, MMP16, ADAM12, SERPINE2, NT5E, ICOS, TGFBI, FEN1, ARL10, MPRIP, PSMD2, ANLN, MSH2, IRS1, ZEB1, CTNNBIP1, NUCLEOLIN, TRIB3, CLU, FNDC3A, WDFY1, BACH1, JAZF1, KREMEN2, AXIN2, CLIC1, PPP1R7, SPTLC1, NFIA, CASC3, RACGAP1, ACADM, CDKN1C, HAS2, BACE1, ADSS2, ABCC4, ABCC1, ABHD10, ARID1A, TP53, KHSRP, SPOUT1, RAD52, QSOX2, SKI, TNPO1, KRT80, MAP3K12, HSPA1A, TGFB3, ARL2, SOX2, DTL, TRIM71, CYP24A1, PLXND1, KIT, DPP7, CDK10, SEC11C, E2F3, SERPINE1, SLC15A1, EIF3J, COL4A1, CYP51A1, BCL7A, RPS7, HIVEP2, ETV6, EIF4A2, MYLIP, C1D, PIGR, SFPQ, MYRF, RARS1, CCDC197, AKAP8, ZNF208, GRPEL2, CXCL8, YES1, UBQLN1, ABCF2, GOLPH3L, GOLGB1, CDIPT, CLOCK, CSHL1, IFRD2, CDK4, UBE4A, E2F5, TIAM1, SLC35B3, RET, TRABD, ERBB3, MMP1, CDC42, FAS, ROCK2, TUG1, DUSP23, SP4, ARL5B, NRAS, DOCK4, KLC1, SPCS3, S100B, NCOA3, LUZP1, ARHGAP29, ITGA9, ULK3, FSCN1, WNT1, WDR44, NLK, ARID2, MTLN, POLE4, CHIC2, PRKAR2A, EBP, NOTCH2, ATXN1, ATP6V0A1, SHOC2, GRIA1, RUNX2, PYM1, STAT1, SQSTM1, VAMP2, AGTR1, NPR3, DENND6A, UBE2I, DMD, BRCA1, NUMB, MGME1, SIRT1, TM9SF3, BRD3, RGS2, TRAM1, FOXO1, COL1A2, PWWP2A, EDEM3, ACVR1B, ABCB9, PPP3R1, RAB27B, GEMIN4, MBNL1, AHR, PFN2, CDK6, PICALM, MCL1, NPC1, IBSP, STAT3, TAC1, IKBIP, CALCOCO2, ARNT, PSAT1, FGG, MAP3K2, FLI1, IFIT5, PTX3, IL1RN, NF1, MAD2L1, PLAT, MEIS1, ADCY6, CCNE2, ADPGK, B3GALNT1, LIN28B, TNRC6A, NOVA1, SLC35A4, CDX2, PCDHB10, DFFA, MTA2, PLEKHA8, PMS1, SOD1, CLINT1, CLDN1, PDE2A, HSP90B1, CASR, CDKN3, AP1S2, SMC1A, BCL2, BIRC3, CCN2, MAP3K1, FBN2, THRB, DPH1, GEMIN7, PTK2, NEFM, CAPZA1, CACNA2D1, TOM1, IKBKB, PEDS1, PBRM1, THRA, GNA13, SLC11A2, STRADB, MAP1A, KIF2A, DIO3, SOX9, SPDEF, PRDM1, NCOR2, SOX4, BMF, EHD1, CASP8, GAPDH, GDAP1, IFRD1, SP1, SERTAD2, FMNL2, KLF4, SLC45A3, RXRB, ANKRD46, RBM19, ABCA1, CUL4B, JUND, CD44, P4HA2, SOCS3, SPRED1, ITGB8, EIF6, OMA1, NUFIP2, NFE2L1, MSH6, BTRC, CXCR4, HOXA10, FGFR3, FBXW11, FBN1, RP2, CDKN1B, ARL15, RRP36, MMP13, PGC, EGR1, SMO, SLC25A22, MECP2, CADM1, SPARC, RAB40B, UBE2V1, CFH, PKN2, PDLIM5, DNMT3B, GRIA2, HOXB8, GTF2H1, CIAO2A, GORASP2, CDKN1A, SLC25A32, TAB2, MMS22L, RDX, PLAU, GSK3B, CASP6, NFKB1, PPAT, SESN1, TLE4, TIRAP, PTPN7, TBCB, FGF7, ID1, CD40, PNP, FN1, KLF10, RAB5C, JAK2, BCAT1, MEF2C, SYPL1, RBM8A, RAC1, ZEB2, PA2G4, RBL2, CPAP, PTPN12, HOXA9, PAFAH1B2, CBFB, CNN3, MAGEA6, CRK, PAK1, SEC24A, SPRYD4, FUS, FRG1, KMT2A, AGO4, MYO1E, HNRNPK, HDAC4, TMEM87A, GALNT1, EIF4EBP1, ATF6, UAP1, NAA15, HSPA1B, SETD4, GFPT1, SLC20A1, CHRNB1, ODC1, CPEB3, SEL1L, EDN1, WNT5A, ABCE1, RAD23B, PTPRO, MYC, SDCBP, IL6R, WT1, MAP3K9, XBP1, IL32, RAN, TMEM43, GRN, HOXA5, HMGA2, CCL4, SEH1L, COL1A1, CDKAL1, PKMYT1, RHOB, LAMC1, ITPR1, POU2F2, GPR137B, PTEN, ARHGDIA, ATM, ANAPC16, RFX1, DNAJB4, PPARA, PHF20, MAGEA12, AP1S1, PPARG, RANBP3, PABPC1, DLG5, C20orf204, CDKN2A, SH3BP4, RAB1B, LATS2, PCBP1, MMP2, ZBTB18, DNMT1, NCAPG2, CUX1, EFNA1, RASA1, DNAJC19, GLI1, CGN, CRIM1, PPP2R2A, BCL6, EDEM1, NKIRAS2, FGB, ABCC3, ATAT1, DERL1, HMGB1, DUSP12, TMCO1, CXCL12, MCM10, EP300, SOCS4, FGFR1, ATG3, RCOR1, PIM1, PPM1A, RAB2A, TMC7, NR3C1, PRMT5, TCF4, RAB34, PIK3R4, CEMIP2, PLEC, PIK3R1, DLC1, IL10, GATA4, BCL2L1, TNFAIP3, EZR, IDH1, DUSP1, RAVER2, CDH2, PGRMC1, CDCA7, KLF13, ERCC8, SNX1, ELK3, RABGAP1, CPEB2, TMEM184B, SRSF2, ZNF763, RNF144A, HLA-G, CCNF, GTPBP3, SNAP29, PDE3A, LAMTOR5, TMED10, EID1, SP7, HIF1A, KRAS, RFT1, TGFBR2, BGLAP, FADS1, LRP1, TSPAN8, ALMS1, CBX5, LAMTOR3, TUSC2, CSF1, PERP, ABCG2, MEIS2, VSNL1, SLC30A1, CDK5RAP3, CIAO1, TMED7, LAMTOR2, MIS12, TAF4B, SLC7A6, IL1A, DDOST, KCNMA1, NIT1, ISYNA1, DET1, CBX1, MATR3, PLAGL2, NFAT5, HOXC13, CCNA2, JMY, HOXA7, FOSB, CEBPA, HMGN1, MLLT1, CHD1, ITGA5, TUBB3, WEE1, SNX15, TOPORS, CES1, NID1, P2RX7, CXCL3, EGR2, RHOA, RRM2, MXI1, SGPL1, THBS1, PKD2, RB1, POM121C, AGR2, BNIP2, RNASEL, CUL2, BAK1, CCNE1, CASP7, RIDA, UGT8, IMPDH1, RTN4, COL4A2, ZNF622, MYORG, WIPF1, EYA4, RBL1, ARPC5, MRE11, E2F2, SAMD10, SOCS2, MSN, ATP2A2, TGFB1, CCR1, FGA, MEF2D, SMCHD1, PXDN, CEBPB, ERMP1, CTBP1, PDE12, STX7, SIGMAR1, DLX5, NCAM1, MDM4, HECTD1, EIF2S1, GALT, HTR3E, P4HB, DDX5, CD164, SPI1, SMAD2, RAB21, JUNB, ST14, MAPK9, ZAP70, MRPS27, H4C1, IGF1R, CLASP2, APAF1, ELMOD2, ARF4, FAR1, NACC1, IL1RAP, KRT85, ACTA2, NXT2, RRP8, KLK6, YY1, VAMP3, RAF1, ENOSF1, GNL3L, ACP2, FADS2, SELENOI, CD40LG, PTPA, SRSF10, TGIF1, SMARCD2, TSPYL1, TMOD3, IGF2R, TLR2, AP2M1, CCNL1, MED1, PDCD6, CRKL, CDK5RAP1, MMP24, SACM1L, MARS2, CEP72, H3-3B, MLH1, ID2, ATP10D, YIF1B, COL5A3, KIF20B, BCL2L2, EMP1, AMMECR1, SGK3, AGO3, CPNE8, BDNF, MOSPD2, CEBPG, DND1, NTRK3, SLC16A3, SLC25A40, HOXB7, LDAH, MAFG, RAB6A, CTSL, SLC7A1, UBAP1, TP53INP1, HMOX1, MAT2A, BMPR2, MSI2, SYNE2, CCN1, LPL, HOMER2, NUDT19, PLCXD2, UHRF1, DNAJB1, SELE, EGFR, DCX, TSPYL2, SRPRA, TRMT1, ZNFX1, STRN, EZH2, RUNX3, CASP9, HDHD2, NUP93, F2, PRAF2, ESR2, BMI1, MTNAP1, FABP4, TMEM109, FXR2, AKT1, FARP1, MIB1, NPAT, MMP15, MUC17, CHAF1A, ZMPSTE24, WNK1, CRHBP, CTLA4, DDAH1, PPM1D, DDIT4, GPD1L, POU5F1, NAA40, TMED3, BIRC2, SLC38A2, RAB28, HMGA1, CTNNB1, CREBL2, POLR2C, SUZ12, DICER1, PTPN13, ETS2, ARHGEF3, BAP1, PISD, GLUL, C5orf15, PDGFRB, TCEAL1, SKAP2, KIZ, CDC14A, PDGFB, FNDC3B, KAT2B, TYMS, MAP2K1, TGFBR1, CBX7, SERP1, CPEB4, RCN2, GPD2, UMPS, HNRNPDL, IPO4, CCND2, E2F6, MBNL2, ELAVL4, PLK1, POGLUT3, DSP, HSDL2, SNAI2, ASXL2, CARHSP1, NAPG, RHEB, SLC1A4, TENM2, WDR82, MRM1, TTC9C, FZD3, JAK1, MYT1, SMAD1, CHD9, SSR1, SERINC3, ARPC5L, HRH1, MYOC, GGCT, ARFIP2, ERBB2, TSHZ3, CHUK, PTAR1, MMS19, RAD51C, PRRG4, TMED2, SRPRB, ARID3A, GFM1, HBEGF, ADIPOR2, HNRNPM, TIMM8A, PODXL, AURKB, NT5C3A, FOXP3, DKK1, IFNGR1, ANPEP, OTULINL, MTRR, CDC25A, ATP11C, TSC22D3, BRCA2, COL15A1, LIN28A, SLC38A1, TAF9B, PLAUR, ARID4B, NR4A2, HOXC8, SERPINB5, FBXW7, PDK1, TM6SF1, CAMTA1, PRRC2A, PDHA2, JUN, ERBB4, HES1, HPN, WDR6, DACT3, ZNF236, ATP6V1C1, HIPK3, NCAPG, MLLT11, CPNE6, ALCAM, PDCD6IP, MAPK1, IGF2, GATA6, PPP3CA, KBTBD2, STAT5A, HERC6, DAXX, NEK4, SERBP1, TCL1A, TFRC, SEMA4D, SLC25A1, G3BP1, INPPL1, CDC14B, HSD17B12, TSPAN3, VPS39, SOD2, PTP4A3, SLC16A10, CCND1, COIL, ID3, SEC23A, TJP1, HOXA11, RAB23, KLK10, FOXO3, REST, ERLIN2, NEDD4, EFNA3, ATG9A, DNAJB11, UHRF2, PRKCI, JADE1, IL1B, MYO10, PLK2, RPP38, WNT3A, MET, AURKA, PANX1, MID1IP1, CARD19, TNFRSF10B, BCL2L11, SNAI1, UGDH, LTN1, PTPRN2, PPP5C, LDOC1, PLAG1, MLEC, RERE, SLC38A5, TPI1, TPM2, MED16, STMN1, HOXA3, MAOA, RAD51, IL6, IER3, DNAJC27, AKAP1, THEM4, RASD1, ATF6B, FZD1, MEOX2, C1QBP, CCL1, HARS2, ACVR2A, GOLGA5, HARS1, RRP1B, APC, GAK, AKAP12, RASGRP1, BET1, SLC7A5, ZIC3, AARSD1, ROCK1, M6PR, LIF, DHFR, PRKCE, DIPK2A, MAGEA3, JAG1, ARFIP1, TDG, RPL29, UTP15, PHLDB2, KCNN4, MYB, LMNB2, ZFPM2, RAB22A, ATP2B1, RGS3, PRIM1, PDCD4, CFL2, GDE1, NOB1, TGFB2, VEGFA, FOS, ITGB3, GPD1, EDNRA, TWF1, TRAF6, KRT7, CDC25C, FAF1, JARID2, LYPLA2, LCLAT1, BIRC6, TNFAIP2, DIABLO, IKBKE, MAFB, NR2E1, CCL5, INPP5D, HTR2C, SLC7A11, NOTCH1, GPAM, TNFSF9, RPIA, TXNDC12, ATAD3B, ITGA2, FGFRL1, RHOC, DOCK5, ERC1, ISCU, B3GALT4, IGF2BP1, CDK1, BTG2, TGIF2, ABCA8, MPDU1, FADD, FMOD, SP3, CHEK1, COL3A1, TOMM34, BRPF3, TNFSF11, SLC75A1, CCKBR, IRF4, UBE2J1, DNMT3A, MDH2, IL11, TP63, XPA, CREB1, SFRP2, EIF4E, EPHA2, CCND3, KDM1A, AMIGO2, RDH10, SNCA, CYLD, PTPRJ, PTRH1, CSRNP3, NFIB, SIX1, LOXL2, FOXP1, GALNT7, HNF4A, PEX11B, BMPR1B, PEA15, MAGEA2, EED, RELN, ALG3, PHB1, ZNF559, MITF, RAI14, RAB30, CNOT9, PTGS2, CXCL2, ITCH, KIF22, LAT2, POLD1, FGF2, CDCP1, AKAP9, DCTPP1, STK3, MRPS33, LACTB, TPPP3, G3BP2, CHMP2A, RUNX1, GLCCI1, PRPF40A, DAP, ETS1, TMEM41B, ABL1, DEMA1, LRP4, ODR4, PHC2, HNRNPD, ANAPC1, E2F1, TGFBR3, DCAF7, ESR1, VEZF1, HYAL3, MYCN, WASF3, CCNJ, TET1, EIF4A1, UBE2S, YAP1, BAMBI, RBM4, ICAM1, BNIP3, SOCS1, CORO1A, NAA25, MTAP, INSM1, MAPK14, ARHGAP32, NIPBL, KLF5, MYCBP, PPIF, MTX3, CASP3
